Paper: PMC3470476
Source: Rummagene, which extracts columns of genes from supplementary tables. Genes are given as human symbols even where the study used another organism, and not in the table's order.

Column: v1.xml-Table_I-Gene_Symbol
Genes (24): BCL2 BIRC2 BIRC3 CASP1 CASP4 CASP5 CCL5 CFLAR IL12A IRAK1 IRF1 IRF2 MAPK13 MYD88 NFKBIB NLRC5 NLRP1 NOD2 PANX1 PYCARD RIPK2 TAB1 TNF TXNIP
